Paper: PMC9649313
Gene lists read by software from the paper's tables and supplementary files (Rummagene). Names were converted to human gene symbols, whatever the organism studied; row order is not kept.

Column: ECAM2022-4838650.nxml--Targets
Caption: two components. The binding energy was considered as an important factor for constituents screening (**Table 1**)  Binding energy between components and 7 highest scoring targets (kcal/mol)AKTEGFRMMP9JUNSRCTNFVEGFA
Genes (7): SRC, TNF, JUN, MMP9, AKT1, EGFR, VEGFA
